Source: Rummagene, which extracts columns of genes from supplementary tables. Genes are given as human symbols even where the study used another organism, and not in the table's order.

Genes (8): PLCG1, EPO, TLR2, AQP9, RBP1, STC2, ZAP70, BTC
Column: medi-100-e24263.nxml--ID
Caption: We selected 8 of **1**  Prognosis-related immune genes in the modelRBP1TLR2AQP9BTCEPOSTC2ZAP70PLCG1

Paper: PMC7808462
